Paper: PMC11568468 (part 1 of 2)
Source: Rummagene, which extracts columns of genes from supplementary tables. Genes are given as human symbols even where the study used another organism, and not in the table's order.

Column: Table1.docx-0-Gene
Genes (11): ANXA1, CCL2, CXCL1, CXCL10, ENTPD1, GAPDH, HMGB1, LY96, P2RX7, PRF1, TLR4

Column: Table3.xlsx-Sheet1-Supplementary_Table_3_Differentially_expressed_genes_between_fibroblasts_and_endothelial_cells_logFC_0_25_p_0_05
Genes (1229): A1BG, A2M, A4GALT, ABCA6, ABCB1, ABCD4, ABHD17A, ABLIM1, ACKR1, ACTG1, ACTN1, ACTN4, ACTR2, ACVRL1, ADAM10, ADAM15, ADAMTS1, ADAMTS2, ADAMTS9, ADCY4, ADD3, ADGRF5, ADGRL4, ADH5, ADI1, ADIRF, AEBP1, AFDN, AHR, AK1, AK3, AKAP12, AKAP13, AKR7A2, ALDOA, ALPL, ANAPC16, ANGPTL2, ANKRD28, ANP32B, ANPEP, ANTXR1, ANXA1, ANXA4, ANXA5, ANXA6, AP1S2, AP3S1, APCDD1, APLNR, APLP2, APOD, APOE, APOLD1, APP, APPL1, AQP1, ARF4, ARGLU1, ARHGAP29, ARHGDIB, ARHGEF12, ARID5B, ARL1, ARL2, ARL3, ARL4A, ARL6IP1, ARL6IP5, ARPC1A, ARPC1B, ARPC2, ARPC3, ARPC5L, ARPP19, ARRDC3, ASAH1, ASAP1, ASPH, ASPN, ATF3, ATP1A1, ATP1B3, ATP2B1, ATP5F1E, ATP5MC2, ATP5MC3, ATP6AP2, ATRAID, ATRX, AXL, AZIN1, B4GALT1, BACE2, BAD, BASP1, BAZ1A, BAZ2B, BCAM, BCAP31, BDH2, BEX3, BGN, BICC1, BLVRB, BMP1, BMPR2, BNIP2, BNIP3L, BPGM, BRI3, BTF3, BTG1, BTG3, BZW1, C11orf96, C12orf57, C12orf75, C1R, C1S, C1orf122, C1orf54, C2, C3, C5orf15, CALCRL, CALD1, CALM1, CALM2, CALU, CANX, CAP1, CAPNS1, CAPZA2, CAPZB, CARD8, CARHSP1, CAV1, CAV2, CAVIN1, CAVIN2, CAVIN3, CBX6, CCDC107, CCDC3, CCDC50, CCDC69, CCDC80, CCDC85B, CCL19, CCL2, CCN1, CCN2, CCT3, CCT4, CCT5, CCT6A, CD109, CD151, CD164, CD200, CD248, CD302, CD320, CD34, CD44, CD46, CD47, CD55, CD59, CD63, CD74, CD81, CD82, CD93, CDC37, CDC42, CDC42EP3, CDH11, CDH5, CDKN1A, CEBPB, CEBPD, CEMIP2, CEP68, CERCAM, CFD, CFDP1, CFH, CFI, CFL1, CFLAR, CHCHD10, CHID1, CHMP2A, CHMP3, CHN1, CKAP4, CLDN5, CLEC11A, CLEC14A, CLEC2B, CLIC1, CLIC2, CLIC4, CLMP, CLU, CMIP, CNN2, COL12A1, COL14A1, COL15A1, COL16A1, COL18A1, COL1A1, COL1A2, COL3A1, COL5A1, COL5A2, COL6A1, COL6A2, COL6A3, COMMD6, COMMD7, COPS8, COPZ2, COTL1, COX17, COX5A, COX7A1, COX7C, CPD, CPE, CPQ, CPXM1, CRABP1, CRABP2, CRBN, CRELD2, CRIM1, CRIP1, CRIP2, CRISPLD2, CRK, CRTAP, CRYBG3, CSDE1, CSF2RB, CSGALNACT1, CSNK1A1, CSRP2, CST3, CTHRC1, CTNNA1, CTNNB1, CTNND1, CTSA, CTSB, CTSD, CTSF, CTSH, CTSK, CTSL, CTSO, CTSZ, CUTA, CXCL1, CXCL12, CXCL13, CXCL14, CXCL2, CYB5A, CYBA, CYBRD1, CYCS, CYGB, CYYR1, DAAM1, DAB2, DCN, DDR2, DDX17, DDX18, DDX21, DDX3X, DDX46, DDX5, DEGS1, DEK, DEPP1, DIO2, DIPK2B, DKK3, DLC1, DNAJA1, DNAJB1, DNAJC7, DNASE1L3, DOCK9, DPT, DRAP1, DSEL, DST, DUSP1, DUSP23, DUSP6, DYNC1LI2, DYNLT3, EBF1, EBPL, ECE1, ECM1, EDIL3, EEF1A1, EEF1B2, EFCAB14, EFEMP1, EFEMP2, EFNA1, EGFL6, EGFL7, EGR1, EHD4, EIF2S2, EIF3D, EIF3E, EIF3I, EIF3J, EIF3K, EIF3L, EIF4A1, EIF4B, EIF4G2, EIF5B, ELF1, ELK3, ELOC, EMC7, EMCN, EMILIN1, EMP1, EMP2, EMP3, ENAH, ENG, ENSA, ENTPD1, ENY2, EPAS1, EPB41L2, EPHX1, EPS8, ERG, ERGIC3, ERICH1, ERLEC1, ESAM, ETHE1, ETS1, ETS2, EVA1B, EVL, F2R, FABP5, FAM114A1, FAM13C, FAM20A, FAM20C, FAM241A, FAP, FAU, FBL, FBLN1, FBLN2, FBLN5, FBN1, FDCSP, FDPS, FEZ2, FGF7, FGFR1, FHL1, FILIP1L, FIS1, FKBP10, FKBP1A, FKBP7, FLI1, FLNB, FLOT1, FLT1, FMOD, FN1, FNDC3B, FOS, FOSB, FOXP1, FRMD4B, FRMD6, FRYL, FRZB, FSCN1, FST, FSTL1, FTH1, FTL, FXYD1, FXYD5, G3BP1, GADD45A, GADD45B, GADD45GIP1, GAPDH, GARRE1, GAS1, GAS6, GASK1B, GEM, GGT5, GIMAP1, GIMAP4, GIMAP6, GIMAP7, GINM1, GJA1, GLG1, GLT8D1, GLT8D2, GLUD1, GLUL, GMFG, GNAI1, GNAI2, GNAI3, GNAQ, GNAS, GNB1, GNG11, GNG12, GNG5, GNS, GOLGA2, GOLIM4, GOLM2, GPNMB, GPX4, GPX8, GRINA, GSTM3, GSTP1, GUK1, H2AJ, H2AZ1, H3-3A, H4C3, HBB, HCFC1R1, HDAC7, HDLBP, HEG1, HERPUD1, HES1, HES4, HEXB, HHEX, HINT1, HIPK3, HLA-A, HLA-DMA, HLA-DPA1, HLA-DPB1, HLA-DQB1, HLA-DRA, HLA-DRB1, HLA-DRB5, HLA-E, HLA-F, HM13, HMCN1, HMGB1, HMGB2, HMGN2, HNMT, HNRNPA1, HNRNPA2B1, HNRNPA3, HNRNPD, HNRNPF, HNRNPH1, HNRNPM, HSBP1, HSD17B11, HSP90AB1, HSPA1A, HSPA1B, HSPA5, HSPA8, HSPB1, HSPD1, HSPG2, HTRA1, HTRA3, HYAL2, IAH1, ICAM1, ICAM2, ID1, ID3, ID4, IER2, IER3, IER5, IFI16, IFI27, IFI27L2, IFI44L, IFITM2, IFNGR1, IFNGR2, IFT57, IGF2, IGFBP2, IGFBP4, IGFBP5, IGFBP6, IGFBP7, IK, IL11RA, IL1R1, IL32, IL33, IL34, IL3RA, IL6ST, IMP3, INHBA, INSR, IQGAP1, IRF1, ISG15, ISLR, ITGA5, ITGA6, ITGAV, ITGB1, ITGB4, ITGB5, ITGBL1, ITM2A, ITM2B, ITM2C, ITPRID2, JAG1, JAK1, JAM2, JTB, JUN, JUNB, JUND, KANK3, KCTD12, KDELR1, KDELR2, KDELR3, KDR, KLF2, KLF4, KLF9, KMT2A, KMT2E, KRT10, KTN1, LAMA4, LAMB2, LAMC1, LAMP2, LAP3, LAPTM4A, LAPTM4B, LDB2, LEPR, LGALS1, LGALS3, LGALS3BP, LHFPL6, LIFR, LIMS1, LIMS2, LITAF, LMAN1, LMCD1, LMO2, LMO4, LOX, LOXL1, LOXL2, LPAR1, LPAR6, LRP1, LRPAP1, LRRC15, LRRFIP1, LSAMP, LSM2, LSM4, LSM8, LTBP1, LTBP2, LTBP3, LTBP4, LUM, LUZP1, LY6E, LY96, LYPLA1, MACF1, MAGOH, MALL, MAN1A1, MAP1B, MAP1LC3B, MAP3K11, MAPK3, MARCKS, MARCKSL1, MARVELD1, MAST4, MBNL1, MCAM, MCL1, MCTP1, MDH1, MDK, MEF2A, MEF2C, MEOX1, METRNL, MFAP2, MFAP4, MFGE8, MGLL, MGMT, MGP, MGST2, MIDN, MME, MMP14, MMP2, MMRN2, MOB2, MORF4L1, MORF4L2, MOXD1, MPZL1, MRC2, MRPL33, MRPL52, MRPS6, MRTFB, MSN, MSRB2, MT-CYB, MT-ND1, MT-ND2, MT1E, MT1M, MT1X, MT2A, MTIF3, MTUS1, MXRA5, MXRA8, MYADM, MYCT1, MYDGF, MYH9, MYL12A, MYL12B, MYL9, N4BP2L2, NAA10, NAA38, NACA, NAMPT, NAP1L1, NASP, NBL1, NCKAP1, NDFIP1, NDN, NDRG1, NDUFA12, NDUFA13, NDUFA6, NDUFA8, NDUFS4, NECTIN2, NEDD9, NENF, NFATC4, NFE2L1, NFIB, NFIC, NFKBIZ, NHERF2, NHP2, NID1, NINJ1, NKTR, NME3, NME4, NNMT, NOL7, NONO, NOP10, NOP53, NOSTRIN, NOTCH4, NPC2, NPDC1, NPM1, NPTN, NR2F2, NR4A1, NR4A2, NREP, NRN1, NRP1, NSRP1, NTM, NUAK1, NUDT14, NUPR1, OAT, OAZ1, OCIAD2, OLFM2, OLFML2B, OLFML3, OMD, OSBPL8, OSTC, P4HA2, P4HB, PA2G4, PABPC1, PAIP2, PAK2, PALLD, PALMD, PAM, PARK7, PARVA, PARVB, PAXX, PCBP1, PCDH17, PCMTD1, PCOLCE, PDCD4, PDCD6IP, PDGFRA, PDGFRB, PDGFRL, PDLIM1, PDLIM2, PDLIM5, PEBP1, PECAM1, PERP, PGK1, PGRMC1, PHF14, PHLDA1, PHPT1, PICALM, PIGT, PIK3C2A, PIK3R1, PIM3, PKM, PKP4, PLAAT3, PLAC9, PLAUR, PLD3, PLEC, PLEKHA1, PLEKHA5, PLIN3, PLK2, PLPP1, PLPP3, PLS3, PLSCR1, PLVAP, PLXDC1, PLXND1, PMEPA1, PMP22, PNN, PNP, PNRC1, PODXL, POLE4, POLR1D, POLR2J3, POMP, PON2, POSTN, PPFIBP1, PPIA, PPIB, PPIC, PPM1G, PPP1CC, PPP1R14B, PPP1R2, PPP2R2A, PPP3CA, PRCP, PRDM1, PRDX1, PRDX4, PRELP, PREX2, PRKAR1A, PRKCH, PRKG1, PRMT1, PRMT2, PRNP, PRPF38B, PRRC2C, PRRX1, PRRX2, PRSS12, PRSS23, PRXL2A, PSAP, PSD3, PSMA7, PSMB8, PSMB9, PTEN, PTGDS, PTGFR, PTK7, PTMA, PTMS, PTN, PTPN12, PTPRB, PTPRG, PTPRM, PTS, PTTG1IP, PXDN, RAB11A, RAB13, RAB2A, RAB31, RAB34, RAB5C, RABAC1, RAC1, RACK1, RAD21, RAI14, RALB, RALBP1, RAMP2, RAMP3, RAP1A, RARRES2, RASA4, RASD1, RASIP1, RBM8A, RCAN1, RCN1, RCN3, RDX, REEP3, REEP5, RER1, REV3L, RGCC, RGS3, RHOA, RHOBTB3, RHOC, RNASE1, RND3, RNF145, RNPS1, ROBO1, ROBO4, ROCK2, RORB, RPL10, RPL10A, RPL11, RPL12, RPL13, RPL15, RPL17, RPL18, RPL18A, RPL19, RPL21, RPL22, RPL23, RPL24, RPL26, RPL27, RPL29, RPL3, RPL30, RPL31, RPL32, RPL34, RPL35, RPL35A, RPL36, RPL36A, RPL37, RPL37A, RPL38, RPL4, RPL5, RPL6, RPL7, RPL7A, RPL8, RPL9, RPLP1, RPLP2, RPS10, RPS13, RPS14, RPS15, RPS15A, RPS17, RPS18, RPS19, RPS2, RPS20, RPS21, RPS23, RPS24, RPS25, RPS27A, RPS28, RPS29, RPS3, RPS3A, RPS4X, RPS4Y1, RPS5, RPS6, RPS6KA2, RPS7, RPS8, RPS9, RPSA, RRAS, RRBP1, RSF1, RSL1D1, RSRP1, RTRAF, RUNDC3B, S100A10, S100A11, S100A16, S100A4, S100A6, S100A8, S1PR1, SAR1A, SASH1, SAT1, SBDS, SCARA5, SCARB2, SCPEP1, SDC2, SDCBP, SDF4, SEC14L1, SEC22B, SEC23A, SEC31A, SEC61G, SELE, SELENOM, SELENOP, SELENOS, SELENOW, SELP, SEPTIN10, SEPTIN11, SERBP1, SERF2, SERPINB6, SERPINE1, SERPINE2, SERPINF1, SERPING1, SERPINH1, SET, SFRP2, SGCB, SGIP1, SGK1, SH3BGRL3, SH3BP5, SH3D19, SH3KBP1, SH3PXD2A, SHC1, SIGIRR, SKIL, SLC25A5, SLC2A3, SLC38A2, SLC39A14, SLC39A7, SLC3A2, SLC40A1, SLC44A1, SLC6A6, SLCO2A1, SLCO3A1, SLK, SMAD1, SMARCE1, SMDT1, SNAI2, SNAP23, SNCG, SNRK, SNRPB, SNRPD1, SNRPE, SNRPF, SNTB2, SNU13, SNX9, SOD1, SOD2, SOD3, SON, SOX18, SP100, SPAG9, SPARC, SPARCL1, SPATS2L, SPCS2, SPCS3, SPHK1, SPNS2, SPON1, SPON2, SPRY1, SPTAN1, SPTBN1, SPTSSA, SQSTM1, SRGN, SRP14, SRRM1, SRSF4, SRSF5, SRSF7, SSPN, SSR2, SSR3, ST3GAL4, STAT1, STAT2, STEAP1, STEAP2, STING1, STMN1, STMP1, STOM, SUN1, SURF4, SVIP, SWAP70, SYF2, SYNCRIP, SYNE1, SYNE2, SYNGR2, SYPL1, TACC1, TAF1D, TAGLN2, TAMALIN, TANK, TBX3, TCEAL9, TCF4, TCIM, TEK, TGFBR2, THBD, THBS2, THSD7A, THY1, TIE1, TIMP1, TIMP2, TIMP3, TINAGL1, TJP1, TM4SF1, TM4SF18, TMED10, TMED2, TMED3, TMED9, TMEM109, TMEM165, TMEM167A, TMEM176A, TMEM176B, TMEM208, TMEM255B, TMEM258, TMEM273, TMEM45A, TMEM50A, TMEM59, TMEM98, TMOD3, TMSB10, TMSB4X, TNFAIP1, TNFAIP3, TNFAIP6, TNFRSF12A, TNFRSF21, TNFSF10, TNS2, TOMM20, TPBG, TPI1, TPM1, TPM2, TPM3, TPST1, TPT1, TRAM1, TRAPPC1, TRIM47, TRIOBP, TRIP6, TRIR, TRPS1, TSC22D1, TSC22D3, TSHZ2, TSPAN13, TSPAN4, TSPAN7, TTC19, TTC3, TUBB4B, TUBB6, TWIST1, TWIST2, TWSG1, TXNDC15, TXNIP, TYMP, UACA, UBB, UBE2E3, UBXN1, UFC1, UPF2, UPP1, UQCC2, UQCR10, UQCRB, UTRN, VAMP3, VAMP5, VASN, VCAM1, VCAN, VCL, VIM, VKORC1, VMP1, VWA1, VWF, WASF2, WDR1, WIPF1, WIPI1, WLS, WNK1, WNT5A, WTAP, WWTR1, XBP1, XRN2, YBX1, YBX3, YIF1A, YPEL2, YWHAB, YWHAE, YWHAH, ZBTB20, ZC3H15, ZCCHC24, ZEB2, ZFP36L1, ZFP36L2, ZFYVE21, ZNF385D, ZNF503

Column: Table4.xlsx-Sheet1-Supplementary_Table_4_Differentially_expressed_genes_between_fibroblasts_and_epithelial_cells_logFC_0_25_p_0_05
Genes (1199): A1BG, A4GALT, ABCA6, ABL2, ACTB, ACTG1, ACTN1, ACTN4, ACTR10, ADAMTS2, ADAR, ADD3, ADIRF, AEBP1, AFF4, AHCYL1, AHNAK, AHR, AK3, AKAP12, AKAP13, ALDH2, ALDH3A1, ALDOA, ALG5, ALPL, ANGPTL2, ANKRD10, ANKRD12, ANKRD28, ANP32B, ANPEP, ANTXR1, ANXA1, ANXA5, ANXA6, AP3S1, APCDD1, APLP2, APOD, APOE, APP, APRT, AQP1, AQP3, ARF4, ARF6, ARGLU1, ARID4B, ARID5B, ARL1, ARL2, ARL2BP, ARL3, ARL6IP5, ARMCX3, ARPC1A, ARPC2, ARPC3, ARPC5L, ARRDC3, ASAH1, ASH1L, ASPH, ASPN, ATF3, ATOX1, ATP1A1, ATP1B1, ATP1B3, ATP5F1A, ATP5F1B, ATP5MC3, ATP5ME, ATP5MF, ATP5MK, ATP5PB, ATP6AP2, ATP6V0E1, ATRAID, ATRX, AUP1, AXL, AZIN1, B2M, B4GALT1, BAG1, BASP1, BAX, BBX, BCAP29, BCLAF1, BDH2, BEX3, BGN, BICC1, BMP1, BNIP3L, BORCS7, BPGM, BPTF, BRD2, BRD4, BRI3, BRK1, BSG, BTF3, BTG1, C11orf58, C11orf96, C12orf57, C19orf33, C1QBP, C1R, C1S, C1orf122, C2, C3, C5orf15, C6orf62, CALCOCO2, CALD1, CALM2, CALM3, CALML3, CALR, CALU, CAMLG, CANX, CAPG, CAPN1, CAPN2, CAPZB, CARHSP1, CAV1, CAV2, CAVIN1, CAVIN3, CBR1, CBX6, CCDC107, CCDC80, CCDC85B, CCL19, CCL2, CCN1, CCN2, CCNI, CCNL1, CCPG1, CCT5, CCT6A, CCT8, CD151, CD164, CD24, CD248, CD302, CD44, CD59, CD63, CD74, CD81, CD82, CD99, CDC42EP5, CDC50A, CDH11, CDKN1A, CEBPB, CEBPD, CERCAM, CFD, CFH, CFLAR, CHD9, CHID1, CHN1, CHURC1, CIB1, CIRBP, CKAP4, CLEC11A, CLEC2B, CLIC4, CLK1, CLMP, CLNS1A, CLTB, CLTC, CLU, CMTM6, CNN2, CNN3, CNPY2, COL12A1, COL14A1, COL16A1, COL17A1, COL18A1, COL1A1, COL1A2, COL3A1, COL4A1, COL4A2, COL5A1, COL5A2, COL6A1, COL6A2, COL6A3, COPA, COPB1, COPS8, COPZ2, COX4I1, COX5A, COX5B, COX6A1, COX6B1, COX7A1, COX7A2, COX7B, COX7C, COX8A, CPE, CPQ, CPXM1, CPXM2, CRABP1, CRELD2, CRIP1, CRISPLD2, CRTAP, CSGALNACT1, CST3, CSTA, CSTB, CTHRC1, CTNNB1, CTNNBIP1, CTSA, CTSB, CTSC, CTSF, CTSH, CTSK, CTSL, CTSO, CTSZ, CTTN, CXADR, CXCL1, CXCL12, CXCL13, CXCL14, CXCL2, CYB5A, CYB5R3, CYBA, CYBRD1, CYGB, CYSTM1, DAB2, DAD1, DAPL1, DAZAP2, DBI, DCN, DDAH2, DDOST, DDR2, DDX17, DDX24, DDX3X, DDX5, DEPP1, DIO2, DKK3, DNAJA1, DNAJC1, DNAJC15, DNAJC3, DNASE1L3, DPP7, DPT, DPYSL2, DPYSL3, DRAP1, DSC2, DSC3, DSEL, DSG3, DSP, DST, DSTN, DUSP1, DYNC1H1, DYNC1I2, EBF1, EBPL, ECHS1, ECM1, EDIL3, EEF1A1, EEF1B2, EFEMP1, EFEMP2, EGFL6, EGR1, EHD2, EHF, EID1, EIF1, EIF1B, EIF3E, EIF3H, EIF3J, EIF3M, EIF4A2, EIF5A, EIF6, EMC7, EMILIN1, EMP1, EMP2, EMP3, ENAH, ENO1, ENSA, ENTPD1, EPAS1, EPB41L2, EPHX1, ERGIC2, ERGIC3, ERLEC1, ERP44, ESD, ETFB, ETS2, EVA1B, EZR, F2R, FAAP20, FABP5, FAM114A1, FAM120A, FAM133B, FAM162A, FAM20A, FAM20C, FAM3C, FAP, FAU, FBL, FBLN1, FBLN2, FBLN5, FBN1, FCGRT, FDCSP, FGF7, FGFR1, FHL1, FILIP1L, FKBP10, FKBP11, FKBP1A, FKBP2, FKBP7, FKBP9, FLNA, FLYWCH2, FMOD, FN1, FNDC3B, FOS, FOSB, FOXP1, FRMD6, FRZB, FST, FSTL1, FTH1, FTL, FUS, FXYD1, FXYD3, GABARAPL2, GADD45A, GADD45B, GAPDH, GAS1, GAS6, GASK1B, GEM, GGT5, GINM1, GIPC1, GJB2, GLG1, GLT8D1, GLT8D2, GLTP, GLUD1, GMFG, GNAI1, GNAI2, GNB1, GNG11, GNG12, GNG5, GOLGA2, GOLIM4, GOLM2, GPAA1, GPBP1, GPNMB, GPX1, GPX4, GPX8, GRINA, GSN, GSTM3, GSTP1, GYPC, H1-10, H2AZ1, H3-3A, H3-3B, HBB, HCFC1R1, HDLBP, HEBP1, HEBP2, HERPUD1, HES1, HEXA, HEXB, HIF1A, HINT1, HLA-A, HLA-B, HLA-C, HLA-DRA, HLA-E, HLA-F, HM13, HMCN1, HMGN1, HMGN2, HNMT, HNRNPA0, HNRNPA1, HNRNPU, HOOK3, HOPX, HP1BP3, HRAS, HSP90AA1, HSP90AB1, HSP90B1, HSPA1A, HSPA1B, HSPA5, HSPB1, HSPG2, HTRA1, HTRA3, IAH1, ICAM1, ID1, ID3, ID4, IER2, IER3, IER3IP1, IFI16, IFI27, IFI27L2, IFI6, IFITM1, IFITM2, IFITM3, IFNGR1, IFNGR2, IFT20, IGF2, IGFBP2, IGFBP4, IGFBP5, IGFBP6, IGFBP7, IL11RA, IL1R1, IL1RN, IL32, IL34, IL6ST, ILK, INHBA, IQGAP1, IRF1, ISCU, ISG15, ISLR, ITGA6, ITGAV, ITGB1, ITGB1BP1, ITGB5, ITGBL1, ITM2B, ITM2C, JAK1, JMJD1C, JPT1, JTB, JUN, JUNB, JUND, JUP, KDELR1, KDELR2, KDELR3, KLF10, KLF2, KLF4, KLF5, KLF6, KLF9, KMT2E, KRT13, KRT14, KRT15, KRT16, KRT17, KRT18, KRT19, KRT5, KRT6A, KRT6C, KRT8, KRTCAP2, LAMA4, LAMB1, LAMB2, LAMB3, LAMC1, LAMP1, LAMTOR4, LAP3, LAPTM4A, LEPR, LEPROT, LGALS1, LGALS3, LGALS3BP, LGALS7B, LHFPL6, LIMA1, LIMS1, LITAF, LMAN1, LMNA, LOX, LOXL1, LOXL2, LPAR1, LPAR6, LPP, LRP1, LRP10, LRPAP1, LRRC15, LSAMP, LSM4, LTBP1, LTBP2, LTBP3, LTBP4, LUM, LY6D, LY6E, LYPD3, MACF1, MACROH2A1, MAF, MAFF, MAGED2, MAL2, MAN1A1, MANF, MAP1B, MAP1LC3A, MAP1LC3B, MAP4, MAP4K4, MARCKS, MARVELD1, MBNL1, MCL1, MCRIP1, MDH1, MDH2, MDK, MESD, METRNL, MFAP2, MFAP4, MFGE8, MGAT1, MGP, MGST2, MGST3, MIDN, MLEC, MME, MMP14, MMP2, MORF4L1, MORF4L2, MOXD1, MPG, MPZL1, MPZL2, MRC2, MRPL33, MRPL52, MRPS15, MRPS34, MRPS6, MSRB2, MT-ND1, MT-ND2, MT-ND3, MT-ND4, MT-ND4L, MT-ND5, MT1M, MT1X, MT2A, MTCH1, MTDH, MXRA5, MXRA7, MXRA8, MYADM, MYC, MYDGF, MYH9, MYL12B, MYL9, MYO1C, MZT2A, MZT2B, N4BP2L2, NAA20, NACA, NAMPT, NAPRT, NBDY, NBL1, NCOA7, NDFIP1, NDFIP2, NDN, NDRG1, NDUFAF3, NDUFB3, NDUFB4, NDUFS5, NENF, NFATC4, NFIC, NFKBIA, NFKBIZ, NHERF1, NHP2, NICOL1, NID1, NINJ1, NME1, NME3, NME4, NNMT, NPC2, NPM1, NPTN, NR2F2, NR3C1, NR4A1, NR4A2, NREP, NRP1, NSD3, NTM, NUCB1, NUCB2, NUPR1, OCIAD1, ODF2L, OLFM2, OLFML2B, OLFML3, OMD, ORMDL1, OS9, OSBPL8, OST4, OSTC, P4HA2, PA2G4, PABPC1, PALLD, PAM, PARK7, PARVA, PCBP2, PCM1, PCNP, PCOLCE, PDCD4, PDGFRA, PDGFRB, PDGFRL, PDIA3, PDIA4, PDIA6, PDLIM1, PDLIM2, PDLIM4, PDZK1IP1, PERP, PGRMC1, PHACTR2, PHLDA1, PHLDA3, PHPT1, PIGT, PIK3R1, PITX1, PITX2, PKIG, PKM, PKP1, PKP3, PLAC9, PLD3, PLEC, PLEKHA5, PLP2, PLPP1, PLPP3, PLXDC1, PMEPA1, PMP22, PNISR, PNKD, PNRC1, POLR1D, POLR2L, POSTN, PPIA, PPIB, PPIC, PPM1G, PPP1CA, PPP1R14B, PPP1R15A, PPP3CA, PRCP, PRDM1, PRDX1, PRDX2, PRDX4, PRDX5, PRELP, PRKAR1A, PRKG1, PRNP, PRRC2C, PRRX1, PRRX2, PRSS12, PRSS23, PRXL2A, PSAP, PSD3, PSMA5, PTEN, PTGDS, PTGFR, PTGR1, PTK7, PTMA, PTMS, PTN, PTP4A2, PTPRA, PTTG1, PXDN, PYCARD, PYURF, QKI, RAB10, RAB11A, RAB1A, RAB2A, RAB31, RAB34, RAB5C, RAB7A, RABAC1, RAC1, RACK1, RALBP1, RAN, RARRES2, RASD1, RBFOX2, RBM39, RBMS1, RBPJ, RCN1, RCN3, REEP3, REEP5, RER1, REV3L, REX1BD, RGCC, RGS16, RGS3, RHCG, RHOA, RHOB, RHOBTB3, RHOC, RNASEH2C, RND3, RNF115, RNF13, RNF213, ROBO1, ROCK1, RORA, RORB, RPL10A, RPL11, RPL12, RPL13, RPL13A, RPL14, RPL15, RPL18, RPL18A, RPL19, RPL22, RPL22L1, RPL23, RPL23A, RPL24, RPL26, RPL27, RPL27A, RPL28, RPL29, RPL3, RPL30, RPL31, RPL32, RPL34, RPL35, RPL35A, RPL36, RPL36A, RPL37, RPL37A, RPL38, RPL39, RPL4, RPL41, RPL5, RPL6, RPL7, RPL7A, RPL8, RPL9, RPLP0, RPLP1, RPLP2, RPN1, RPN2, RPS10, RPS11, RPS12, RPS13, RPS14, RPS15, RPS15A, RPS16, RPS17, RPS18, RPS19, RPS2, RPS20, RPS21, RPS23, RPS24, RPS25, RPS27A, RPS27L, RPS28, RPS29, RPS3, RPS3A, RPS4X, RPS5, RPS6, RPS7, RPS8, RPS9, RPSA, RRAS, RRBP1, RSRP1, RTL8C, RTN4, S100A10, S100A11, S100A13, S100A14, S100A16, S100A2, S100A4, S100A6, S100A8, S100A9, SAA1, SAR1A, SARAF, SAT1, SAT2, SBDS, SCAF11, SCAND1, SCARA5, SCARB2, SDC2, SDCBP, SDF2, SDF4, SEC11A, SEC22B, SEC23A, SEC31A, SEC61B, SEC61G, SEC62, SEC63, SELENOM, SELENOP, SELENOS, SEPTIN11, SEPTIN7, SERBP1, SERF2, SERINC1, SERINC3, SERPINB1, SERPINB5, SERPINB6, SERPINE1, SERPINE2, SERPINF1, SERPING1, SERPINH1, SERTAD1, SF1, SF3B1, SFN, SFPQ, SFRP2, SGCB, SGIP1, SH3BGRL, SH3BGRL3, SH3BP5, SH3D19, SH3KBP1, SH3PXD2A, SLC25A37, SLC25A5, SLC2A3, SLC39A1, SLC39A14, SLC39A7, SLC40A1, SLC44A1, SLC6A6, SLCO3A1, SLFN5, SLPI, SMDT1, SMIM7, SNAI2, SNRPB, SNRPB2, SNRPD1, SNRPD3, SNRPF, SNX3, SNX9, SOCS3, SOD2, SOD3, SON, SOX4, SPARC, SPATS2L, SPCS1, SPCS2, SPG21, SPINK5, SPINT1, SPINT2, SPON1, SPON2, SPPL2A, SPRR1B, SPRR2A, SPRR2D, SPRR3, SPRY1, SPTBN1, SPTSSA, SQSTM1, SRP14, SRRM2, SRSF5, SSPN, SSR1, SSR2, SSR3, ST3GAL4, STAT1, STAT2, STAT3, STEAP1, STEAP2, STMN1, STOM, SULF2, SUMF2, SUMO3, SURF4, SVIL, SYNE1, TACC1, TACSTD2, TAF7, TALDO1, TANK, TAPBP, TBL1XR1, TBX3, TCEAL4, TCEAL8, TCEAL9, TCF25, TCF4, TCIM, TECR, TERF2IP, TFPI, TGOLN2, THBS2, THOC7, THY1, TIMP1, TIMP2, TIMP3, TKT, TLN1, TM2D1, TM4SF1, TM9SF2, TM9SF3, TMBIM4, TMCO1, TMED10, TMED2, TMED9, TMEM109, TMEM134, TMEM14C, TMEM160, TMEM165, TMEM167A, TMEM176A, TMEM176B, TMEM179B, TMEM205, TMEM208, TMEM219, TMEM230, TMEM248, TMEM258, TMEM45A, TMEM50A, TMEM59, TMEM87A, TMEM98, TMPRSS11A, TMPRSS11D, TMSB4X, TNFAIP3, TNFAIP6, TNFRSF12A, TNFRSF1A, TNFSF10, TNRC6B, TOMM22, TPBG, TPM1, TPM2, TPM4, TPST1, TPT1, TRAM1, TRIM29, TRPS1, TSC22D1, TSC22D3, TSPAN4, TSPAN9, TSPO, TSTD1, TTC3, TUBA1A, TUBA1C, TUBB4B, TWIST1, TWIST2, TWSG1, TXN, TXNDC15, TXNDC17, TYMP, UBA52, UBB, UBE2E3, UFM1, UGCG, UGP2, UQCRC1, UQCRFS1, UQCRH, VAMP2, VAMP5, VAMP8, VASN, VCAM1, VCAN, VCL, VDAC2, VGLL4, VIM, VKORC1, VMP1, VSNL1, WDR83OS, WIPF1, WIPI1, WLS, WNT5A, WSB1, WTAP, XBP1, YBX1, YIF1A, YIPF3, YIPF4, YWHAE, YWHAH, YWHAZ, ZBTB20, ZBTB38, ZCCHC24, ZEB1, ZEB2, ZFAND5, ZFP36, ZFP36L1, ZFP36L2, ZNF428, ZNF503, ZRANB2
